Paper: PMC11167788
Gene lists read by software from the paper's tables and supplementary files (Rummagene). Names were converted to human gene symbols, whatever the organism studied; row order is not kept.

Column: 12931_2024_2870_MOESM1_ESM.xlsx-Table_S2-Table_S2_The_gene_sets_representing_immune_signatures_pathways_and_tumor_phenotypes
Genes (12): CD2, CD247, CD28, CD3D, CD3E, CD3G, CD8A, ICAM1, ITGAL, ITGB2, PTPRC, THY1

Column: 12931_2024_2870_MOESM1_ESM.xlsx-Table_S2-Unnamed_2
Genes (6): CTLA4, FOXP3, GPR15, IL32, IL4, IL5

Column: 12931_2024_2870_MOESM1_ESM.xlsx-Table_S2-Unnamed_3
Genes (20): CCR2, CD14, CD2, CD86, CXCR4, FCGR2A, FCGR2B, FCGR3A, FERMT3, GPSM3, IL18BP, IL4R, ITGAL, ITGAM, PARVG, PSAP, PTGER2, PTGES2, S100A8, S100A9

Column: 12931_2024_2870_MOESM1_ESM.xlsx-Table_S2-Unnamed_6
Genes (107): ACTRT3, ADH5, ALX1, APLP1, ARMC9, ARMCX2, ASCC3, ATP11C, BBS9, BCKDHB, BMPR1A, BOD1, C14orf119, CCL26, CDC123, CDH6, CENPH, CENPI, CPSF3, DACT1, DCUN1D5, DDX1, DHX15, DIAPH3, DIMT1, DLGAP5, DNMT3B, DPH3, DTD1, EIF2AK4, EIF2B3, ERCC2, FANCB, FGF2, FST, FZD2, GBE1, GDF3, GNL2, GPR176, GPX8, HAS2, HAT1, HAUS1, HAUS6, HDAC2, HDX, HESX1, HMGA2, HTR7, IARS1, ICMT, IGF2BP1, INHBE, IPO5, KIF20A, KIF7, LIN28B, MED20, MIS18A, MMADHC, MRPL3, MSH6, MTHFD1L, MTHFD2, MTREX, MYCN, NMNAT2, NREP, ORC1, OSTC, PAICS, PDHB, PFAS, PLAA, PLRG1, RAB3B, RAD1, RARS1, RARS2, RIOK2, ROR1, RPF2, RRAS2, RTRAF, SAMM50, SEC11A, SIRAL1, SLC24A1, SLC25A3, SNRPD3, SNX8, SOHLH2, TBC1D16, TBCE, TET1, TEX10, TM2D2, TRIM24, TRNT1, TRPC4, UBE2K, UGGT2, UTP6, XPOT, XRCC5, XXYLT1

Column: 12931_2024_2870_MOESM1_ESM.xlsx-Table_S2-Unnamed_7
Genes (124): ABL1, ANAPC1, ANAPC10, ANAPC11, ANAPC13, ANAPC2, ANAPC4, ANAPC5, ANAPC7, ATM, ATR, BUB1, BUB1B, BUB3, CCNA1, CCNA2, CCNB1, CCNB2, CCNB3, CCND1, CCND2, CCND3, CCNE1, CCNE2, CCNH, CDC14A, CDC14B, CDC16, CDC20, CDC23, CDC25A, CDC25B, CDC25C, CDC26, CDC27, CDC45, CDC6, CDC7, CDK1, CDK2, CDK4, CDK6, CDK7, CDKN1A, CDKN1B, CDKN1C, CDKN2A, CDKN2B, CDKN2C, CDKN2D, CHEK1, CHEK2, CREBBP, CUL1, DBF4, E2F1, E2F2, E2F3, E2F4, E2F5, EP300, ESPL1, FZR1, GADD45A, GADD45B, GADD45G, GSK3B, HDAC1, HDAC2, MAD1L1, MAD2L1, MAD2L2, MCM2, MCM3, MCM4, MCM5, MCM6, MCM7, MDM2, MYC, ORC1, ORC2, ORC3, ORC4, ORC5, ORC6, PCNA, PKMYT1, PLK1, PRKDC, PTTG1, PTTG2, RAD21, RB1, RBL1, RBL2, RBX1, SFN, SKP1, SKP2, SMAD2, SMAD3, SMAD4, SMC1A, SMC1B, SMC3, STAG1, STAG2, TFDP1, TFDP2, TGFB1, TGFB2, TGFB3, TP53, TTK, WEE1, WEE2, YWHAB, YWHAE, YWHAG, YWHAH, YWHAQ, YWHAZ, ZBTB17

Column: 12931_2024_2870_MOESM1_ESM.xlsx-Table_S2-Unnamed_8
Genes (23): EXO1, LIG1, MLH1, MLH3, MSH2, MSH3, MSH6, PCNA, PMS2, POLD1, POLD2, POLD3, POLD4, RFC1, RFC2, RFC3, RFC4, RFC5, RPA1, RPA2, RPA3, RPA4, SSBP1

Column: 12931_2024_2870_MOESM1_ESM.xlsx-Table_S2-Unnamed_9
Genes (72): ADGRB1, AIFM2, APAF1, ATM, ATR, BAX, BBC3, BCL2, BCL2L1, BID, CASP3, CASP8, CASP9, CCNB1, CCNB2, CCND1, CCND2, CCND3, CCNE1, CCNE2, CCNG1, CCNG2, CD82, CDK1, CDK2, CDK4, CDK6, CDKN1A, CDKN2A, CHEK1, CHEK2, COP1, CYCS, DDB2, EI24, FAS, GADD45A, GADD45B, GADD45G, GORAB, GTSE1, IGF1, IGFBP3, MDM2, MDM4, PERP, PIDD1, PMAIP1, PPM1D, PTEN, RCHY1, RPRM, RRM2, RRM2B, SERPINB5, SERPINE1, SESN1, SESN2, SESN3, SFN, SHISA5, SIAH1, SIVA1, STEAP3, THBS1, TNFRSF10B, TP53, TP53AIP1, TP53I3, TP73, TSC2, ZMAT3

Column: 12931_2024_2870_MOESM1_ESM.xlsx-Table_S3-Table_S3_The_genes_with_strong_positive_and_negative_expression_correlations_with_TMPRSS2_in_the_TCGA-LUAD_cohort
Genes (275): ABCA3, ABCC6, ACAD8, ACOXL, ACSL5, ACSM3, ACSS1, ADGRF5, ANKRD65, ANLN, ARHGAP11A, ASPM, ATP13A4, ATP8A1, AUNIP, AURKA, AURKB, B3GNT8, BIRC5, BLM, BMAL2, BTBD9, BUB1, BUB1B, BUB3, C16orf89, C1QTNF7, C1orf116, C1orf198, C4BPA, CACNA1D, CACNA2D2, CACNB1, CAPN8, CCNA2, CCNB1, CCNB2, CD1C, CD207, CD302, CDC20, CDC25A, CDC45, CDC6, CDCA2, CDCA3, CDCA5, CDCA8, CDK1, CDK2, CDKL2, CDKN3, CENPA, CENPE, CENPH, CENPN, CENPO, CENPW, CEP55, CFAP221, CGNL1, CHADL, CHEK1, CHIA, CIMAP3, CIP2A, CISH, CKAP2, CKAP2L, CKS2, CLEC4F, CLIC6, COL4A3, CPAMD8, CRY2, CRYM, CTSH, CXCL17, CYP2B6, CYP4B1, DAPK2, DBF4, DDAH1, DDIAS, DEPDC1, DIAPH3, DLC1, DLGAP5, DNAJC9, DOK4, DSCC1, ECT2, ENPP4, ENPP5, ENTPD3, ENTREP1, ERCC6L, ESCO2, ESPL1, ESYT3, EXO1, EXPH5, FAM149A, FAM184A, FANCI, FBXO45, FBXO5, FCGRT, FGFR2, FMO5, FNIP2, FOXM1, FREM2, GAPDH, GGTLC1, GLB1L2, GLOD5, GNA14, GPC4, GPD1L, GTSE1, H2AZ1, HABP2, HASPIN, HJURP, HLF, HMMR, HNF1B, HOPX, ICAM4, INTS13, IRX5, ITGA9, KCNK5, KIAA0319L, KIF11, KIF14, KIF15, KIF18A, KIF18B, KIF20A, KIF23, KIF2C, KIF4A, KIFC1, KNL1, KNSTRN, KPNA2, LHFPL3, LMO3, LRRC75B, MAD2L1, MAGI3, MALL, MBIP, MCM10, MELK, MGLL, MS4A15, MTFR2, MTHFD2, MYBL2, MYBPHL, MYOZ1, NAPSA, NCAPD2, NCAPG, NCAPH, NDC80, NDNF, NEIL3, NEK2, NEK8, NFIX, NKX2-1, NR3C2, NUF2, NUP37, NUSAP1, OCLN, OIP5, ORC1, ORC6, ORMDL3, PARM1, PARPBP, PBK, PCLAF, PDK2, PIGR, PIMREG, PLA2G4F, PLK1, PLK4, PLLP, PLOD2, POLQ, POPDC3, PPFIBP2, PPP1R13B, PRC1, PRDM16, PRR15L, PTPN13, R3HDM1, RACGAP1, RAD51, RAD51AP1, RAD54L, RAN, RAP1GAP, RASGRF1, RBPMS, RFC4, RFC5, RNASE1, RRM2, RUMY1, RUMY2, RUMY4, SACK1D, SCN4B, SCNN1B, SCTR, SCUBE2, SELENBP1, SFTA2, SFTPB, SGO1, SGO2, SH3RF1, SHROOM4, SKA1, SKA3, SLC15A2, SLC2A1, SLC34A2, SLC44A4, SLC4A4, SLC60A1, SNRPA1, SNX25, SNX30, SPAG5, SPC25, ST3GAL5, STING1, STRAP, SULT1C2, SUSD2, SYNE1, TACC3, TAPT1, TBC1D31, TDRD10, TICRR, TMEM125, TMEM130, TMEM163, TMEM63A, TNS1, TPX2, TRIM2, TROAP, TRPA1, TTK, TUBA1B, UBE2S, UCK2, VIPR1, VSIG2, VWA2, ZNF750, ZNF763, ZWILCH
